Paper: PMC3219655
Gene lists read by software from the paper's tables and supplementary files (Rummagene). Names were converted to human gene symbols, whatever the organism studied; row order is not kept.

Column: 1752-0509-5-183-S1.TXT--NFKB2
Caption: we extracted from PPI data (see Methods) all interactions for the targets of all **1**  Additional file 1Network file for NW1000. S1_NW1000_network.txt contains the complete network NW1000  Click here for file
Genes (352): AATF AGTR1 AHR AKT1 AKT2 ALX1 APEX1 ARNT ARNT2 ARRB1 ATF6 ATF7IP ATM AURKA BACH1 BACH2 BAK1 BARD1 BCL2 BCL3 BCL6 BCOR BECN1 BLM BPTF BRCA1 BRCA2 BRD7 BRIP1 CALR CASP3 CAV1 CAVIN1 CBX5 CCND1 CD44 CDC42 CDK2 CDK4 CDK7 CDX2 CEBPA CEBPB CEBPD CEBPE CEBPG CFLAR CHD8 CIRSR CPT1C CREB1 CREM CRX CSK CSTA CUX1 CXCL12 CXCR4 DAXX DBP DDIT3 DDX54 DMRT3 DNMT1 E2F1 E2F2 E2F3 E2F4 E2F5 EBF3 EDF1 EDN1 EGFR EGR1 EGR2 EGR3 EGR4 ELF1 ELF2 ELF4 ELK1 ELK3 ELK4 EP300 EPHA2 ERBB2 ERBB3 ERBB4 ERCC3 ERCC6 ERG ESR1 ETS1 ETS2 ETV4 ETV6 ETV7 FBXW7 FLI1 FLNA FN1 FOS FOSB FOSL1 FOSL2 FOXA1 FOXA2 FOXJ2 FOXP1 FOXP3 GABPA GATA1 GATA2 GATA3 GATA4 GFI1 GFI1B GLI1 GLI2 GLI3 GRN GSK3B HAND1 HAND2 HCFC1 HDAC1 HDAC2 HDAC3 HDAC4 HDAC5 HDAC9 HIC1 HIF1A HIPK2 HLF HLTF HMGA1 HMGB1 HMGB2 HNF1A HNF1B HNF4A HNF4G HSF1 IGF2 IKBKG IKZF1 IL18 ILF2 ING2 ING4 ING5 IRF1 IRF2 IRF3 IRF4 IRF5 IRF6 IRF7 IRF8 JUN JUNB JUND KAT5 KAT6B KAT8 KDM5A KIT KMT2A LASP1 LEF1 LIMD1 MAF MAFB MAFF MAFG MAFK MAML1 MAML2 MAML3 MAX MAZ MDM2 MECOM MECP2 MED1 MED12 MED13 MED14 MED17 MED24 MEF2A MEIS1 MEN1 MITF MLH1 MMP1 MMP2 MRTFB MSH2 MSH3 MSH6 MTDH MXI1 MYB MYC MYCBP MYCN MYF5 MYF6 MYOD1 MYOG NCOA3 NCOA6 NCOR2 NFE2 NFIA NFIC NFKB1 NFKB2 NFKBIA NFYA NFYB NFYC NPAT NPM1 NR1H2 NR1H3 NR1H4 NR1I2 NR1I3 NR3C1 NR5A2 NR6A1 NRIP1 NUP62 PA2G4 PAX2 PAX3 PAX4 PAX5 PAX6 PAX8 PBX1 PBX2 PBX3 PDX1 PIAS4 PML PPARA PPARD PPARG PTEN PTK2 PTPA RAF1 RARA RARB RARG RAX RB1 RBFOX2 RBPJ REST RFX1 RFX2 RFX3 RFX4 RFX5 RING1 RNF14 RNF20 RNF25 RNF4 RNF6 ROCK1 RORA RUNX1 RUNX2 RUNX3 RXRA RXRB SIRT1 SMAD3 SMAD4 SMAD7 SMARCB1 SNW1 SOX9 SP1 SP2 SP3 SP4 SPDEF SPEN SPI1 SPIB SRA1 SRF SRY STAT1 STAT2 STAT3 STAT4 STAT6 STK36 SUFU SUMO1 TAF1 TAF10 TAF12 TAF4 TAF5 TAF6 TAF7 TAL1 TAL2 TBL1X TBP TBX5 TCF12 TCF4 TCF7 TERT TFAP4 TFCP2 TFDP1 TFE3 TFEB TFEC TGFB1 TGIF1 TLX2 TP53 TRAF6 TRIM21 TRRAP UBE2I UBE2N UIMC1 USF1 USF2 VDR VEGFA VSX2 WT1 XPA YAF2 YAP1 ZEB1 ZIC2 ZMIZ2

Column: 1752-0509-5-183-S1.TXT--SMCA4
Genes (343): AATF ABCG2 AGTR1 AHR AKT1 AKT2 APEX1 ARNT ARNT2 ARRB1 ATF6 ATF7IP ATM AURKA BACH1 BACH2 BAK1 BARD1 BCL2 BCL3 BCL6 BCOR BECN1 BLM BPTF BRCA1 BRCA2 BRD7 BRIP1 CALR CASP3 CAV1 CAVIN1 CBX5 CCND1 CD24 CD34 CD44 CDC42 CDK2 CDK4 CDK7 CDX2 CEBPA CEBPB CEBPD CEBPE CEBPG CFLAR CHD8 CIRSR CLDN1 CPT1C CREB1 CREM CSF1 CSK CSTA CUX1 CXCL12 CXCR4 DAXX DBP DDIT3 DDR1 DDX54 DNMT1 DPH1 E2F1 E2F2 E2F3 E2F4 E2F5 EBF3 EDF1 EDN1 EGFR EGR1 EGR2 ELF1 ELF2 ELF4 ELK1 ELK3 ELK4 EP300 EPHA2 ERBB2 ERBB3 ERBB4 ERCC3 ERCC6 ERG ESR1 ETS1 ETS2 ETV4 ETV6 ETV7 FBXW7 FLI1 FLNA FN1 FOS FOSB FOSL1 FOSL2 FOXA1 FOXP3 GABPA GALT GATA1 GATA2 GATA3 GATA4 GFI1B GLI1 GLI2 GLI3 GRN GSK3B HAND1 HAND2 HCFC1 HDAC1 HDAC2 HDAC3 HDAC4 HDAC5 HDAC9 HIC1 HIF1A HIPK2 HLTF HMGA1 HMGB1 HMGB2 HNF1A HNF1B HNF4A HNF4G HSF1 IGF2 IKBKG IKZF1 IL18 IL6 ILF2 ING2 ING4 ING5 IRF1 IRF2 IRF3 IRF4 IRF7 IRF8 JUN JUNB JUND KAT5 KAT6B KAT8 KDM5A KIT KLK10 KLK6 KMT2A LASP1 LIMD1 MAF MAFF MAFG MAFK MAML1 MAML2 MAML3 MAX MAZ MDM2 MECP2 MED1 MED12 MED13 MED14 MED17 MED24 MEF2A MEIS1 MEN1 MITF MLH1 MMP1 MMP2 MRTFB MSH2 MSH3 MSH6 MTDH MUC1 MXI1 MYB MYC MYCBP MYCN MYF5 MYF6 MYOD1 MYOG NCOA3 NCOA6 NCOR2 NFE2 NFIC NFKB1 NFKB2 NFKBIA NFYA NFYB NFYC NPAT NPM1 NR1H2 NR1H3 NR1H4 NR1I2 NR1I3 NR3C1 NR5A2 NR6A1 NRIP1 NUP62 PA2G4 PAX2 PAX3 PAX5 PAX6 PAX8 PBX1 PBX2 PBX3 PDX1 PIAS4 PML PPARA PPARD PPARG PTEN PTK2 PTPA RAF1 RARA RARB RARG RAX RB1 RBFOX2 RBPJ REST RFX1 RFX2 RFX3 RFX4 RFX5 RING1 RNF14 RNF20 RNF25 RNF4 RNF6 ROCK1 RORA RUNX1 RUNX2 RUNX3 RXRA RXRB SIRT1 SMAD3 SMAD4 SMAD7 SMARCB1 SNW1 SOX9 SP1 SP2 SP3 SP4 SPDEF SPEN SPI1 SPIB SRA1 SRF SRY STAT1 STAT2 STAT3 STAT4 STAT6 STK36 SUFU SUMO1 TAF1 TAF10 TAF12 TAF4 TAF5 TAF6 TAF7 TAL1 TBL1X TBP TBX5 TCF12 TCF4 TCF7 TERT TFDP1 TFE3 TFEB TFEC TGFB1 TGIF1 TP53 TRAF6 TRIM21 TRRAP UBE2I UBE2N UIMC1 USF1 USF2 VDR VEGFA VSX2 WT1 XPA YAF2 YAP1 ZEB1 ZIC2 ZMIZ2

Column: 1752-0509-5-183-S2.TXT--NKX22
Caption: we extracted from PPI data (see Methods) all interactions for the targets of all 16**2**  Additional file 2Network file for NW5000. S2_NW5000_network.txt contains the complete network NW5000  Click here for file
Genes (357): AATF AGTR1 AHR AKT1 AKT2 ALX1 APEX1 ARNT ARNT2 ARRB1 ATF6 ATF7IP ATM AURKA BACH1 BACH2 BAK1 BARD1 BCL2 BCL3 BCL6 BCOR BECN1 BLM BPTF BRCA1 BRCA2 BRD7 BRIP1 CALR CASP3 CAV1 CAVIN1 CBX5 CCND1 CD44 CDC42 CDK2 CDK4 CDK7 CDX2 CEBPA CEBPB CEBPD CEBPE CEBPG CFLAR CHD8 CIRSR CPT1C CREB1 CREM CRX CSK CSTA CUX1 CXCL12 CXCR4 DAXX DBP DDIT3 DDX54 DMRT3 DNMT1 E2F1 E2F2 E2F3 E2F4 E2F5 EBF3 EDF1 EDN1 EGFR EGR1 EGR2 EGR3 EGR4 ELF1 ELF2 ELF4 ELK1 ELK3 ELK4 EP300 EPHA2 ERBB2 ERBB3 ERBB4 ERCC3 ERCC6 ERG ESR1 ETS1 ETS2 ETV4 ETV6 ETV7 FBXW7 FLI1 FLNA FN1 FOS FOSB FOSL1 FOSL2 FOXA1 FOXA2 FOXJ2 FOXP1 FOXP3 GABPA GATA1 GATA2 GATA3 GATA4 GATA6 GFI1 GFI1B GLI1 GLI2 GLI3 GRN GSK3B HAND1 HAND2 HCFC1 HDAC1 HDAC2 HDAC3 HDAC4 HDAC5 HDAC9 HIC1 HIF1A HIPK2 HLF HLTF HMGA1 HMGB1 HMGB2 HNF1A HNF1B HNF4A HNF4G HSF1 IGF2 IKBKG IKZF1 IL18 ILF2 ING2 ING4 ING5 IRF1 IRF2 IRF3 IRF4 IRF5 IRF6 IRF7 IRF8 JUN JUNB JUND KAT5 KAT6B KAT8 KDM5A KIT KMT2A LASP1 LEF1 LHX3 LIMD1 MAF MAFB MAFF MAFG MAFK MAML1 MAML2 MAML3 MAX MAZ MDM2 MECOM MECP2 MED1 MED12 MED13 MED14 MED17 MED24 MEF2A MEIS1 MEN1 MITF MLH1 MMP1 MMP2 MRTFB MSH2 MSH3 MSH6 MTDH MTF1 MXI1 MYB MYC MYCBP MYCN MYF5 MYF6 MYOD1 MYOG NCOA3 NCOA6 NCOR2 NFE2 NFIA NFIC NFIL3 NFKB1 NFKB2 NFKBIA NFYA NFYB NFYC NPAT NPM1 NR1H2 NR1H3 NR1H4 NR1I2 NR1I3 NR3C1 NR5A2 NR6A1 NRIP1 NUP62 PA2G4 PAX2 PAX3 PAX4 PAX5 PAX6 PAX8 PBX1 PBX2 PBX3 PDX1 PIAS4 PML PPARA PPARD PPARG PTEN PTK2 PTPA RAF1 RARA RARB RARG RAX RB1 RBFOX2 RBPJ REST RFX1 RFX2 RFX3 RFX4 RFX5 RING1 RNF14 RNF20 RNF25 RNF4 RNF6 ROCK1 RORA RUNX1 RUNX2 RUNX3 RXRA RXRB SIRT1 SMAD3 SMAD4 SMAD7 SMARCB1 SNW1 SOX9 SP1 SP2 SP3 SP4 SPDEF SPEN SPI1 SPIB SRA1 SRF SRY STAT1 STAT2 STAT3 STAT4 STAT6 STK36 SUFU SUMO1 TAF1 TAF10 TAF12 TAF4 TAF5 TAF6 TAF7 TAL1 TAL2 TBL1X TBP TBX5 TCF12 TCF4 TCF7 TERT TFAP4 TFCP2 TFDP1 TFE3 TFEB TFEC TGFB1 TGIF1 TLX2 TP53 TRAF6 TRIM21 TRRAP UBE2I UBE2N UIMC1 USF1 USF2 VDR VEGFA VSX2 WT1 XPA YAF2 YAP1 ZBTB6 ZEB1 ZIC2 ZMIZ2

Column: 1752-0509-5-183-S2.TXT--hsa-mir-98
Genes (347): AATF ABCG2 AGTR1 AHR AKT1 AKT2 APEX1 ARNT ARNT2 ARRB1 ATF6 ATF7IP ATM AURKA BACH1 BACH2 BAK1 BARD1 BCL2 BCL3 BCL6 BCOR BECN1 BLM BPTF BRCA1 BRCA2 BRD7 BRIP1 CALR CASP3 CAV1 CAVIN1 CBX5 CCND1 CD24 CD34 CD44 CDC42 CDK2 CDK4 CDK7 CDX2 CEBPA CEBPB CEBPD CEBPE CEBPG CFLAR CHD8 CIRSR CLDN1 CPT1C CREB1 CREM CSF1 CSK CSTA CUX1 CXCL12 CXCR4 DAXX DBP DDIT3 DDR1 DDX54 DNMT1 DPH1 E2F1 E2F2 E2F3 E2F4 E2F5 EBF3 EDF1 EDN1 EGFR EGR1 EGR2 ELF1 ELF2 ELF4 ELK1 ELK3 ELK4 EP300 EPHA2 ERBB2 ERBB3 ERBB4 ERCC3 ERCC6 ERG ESR1 ETS1 ETS2 ETV4 ETV6 ETV7 FBXW7 FLI1 FLNA FN1 FOS FOSB FOSL1 FOSL2 FOXA1 FOXP3 GABPA GALT GATA1 GATA2 GATA3 GATA4 GATA6 GFI1B GLI1 GLI2 GLI3 GRN GSK3B HAND1 HAND2 HCFC1 HDAC1 HDAC2 HDAC3 HDAC4 HDAC5 HDAC9 HIC1 HIF1A HIPK2 HLTF HMGA1 HMGB1 HMGB2 HNF1A HNF1B HNF4A HNF4G HSF1 IGF2 IKBKG IKZF1 IL18 IL6 ILF2 ING2 ING4 ING5 IRF1 IRF2 IRF3 IRF4 IRF7 IRF8 JUN JUNB JUND KAT5 KAT6B KAT8 KDM5A KIT KLK10 KLK6 KMT2A LASP1 LHX3 LIMD1 MAF MAFF MAFG MAFK MAML1 MAML2 MAML3 MAX MAZ MDM2 MECP2 MED1 MED12 MED13 MED14 MED17 MED24 MEF2A MEIS1 MEN1 MITF MLH1 MMP1 MMP2 MRTFB MSH2 MSH3 MSH6 MTDH MTF1 MUC1 MXI1 MYB MYC MYCBP MYCN MYF5 MYF6 MYOD1 MYOG NCOA3 NCOA6 NCOR2 NFE2 NFIC NFKB1 NFKB2 NFKBIA NFYA NFYB NFYC NPAT NPM1 NR1H2 NR1H3 NR1H4 NR1I2 NR1I3 NR3C1 NR5A2 NR6A1 NRIP1 NUP62 PA2G4 PAX2 PAX3 PAX5 PAX6 PAX8 PBX1 PBX2 PBX3 PDX1 PIAS4 PML PPARA PPARD PPARG PTEN PTK2 PTPA RAF1 RARA RARB RARG RAX RB1 RBFOX2 RBPJ REST RFX1 RFX2 RFX3 RFX4 RFX5 RING1 RNF14 RNF20 RNF25 RNF4 RNF6 ROCK1 RORA RUNX1 RUNX2 RUNX3 RXRA RXRB SIRT1 SMAD3 SMAD4 SMAD7 SMARCB1 SNW1 SOX9 SP1 SP2 SP3 SP4 SPDEF SPEN SPI1 SPIB SRA1 SRF SRY STAT1 STAT2 STAT3 STAT4 STAT6 STK36 SUFU SUMO1 TAF1 TAF10 TAF12 TAF4 TAF5 TAF6 TAF7 TAL1 TBL1X TBP TBX5 TCF12 TCF4 TCF7 TERT TFDP1 TFE3 TFEB TFEC TGFB1 TGIF1 TP53 TRAF6 TRIM21 TRRAP UBE2I UBE2N UIMC1 USF1 USF2 VDR VEGFA VSX2 WT1 XPA YAF2 YAP1 ZBTB6 ZEB1 ZIC2 ZMIZ2

Column: 1752-0509-5-183-S4.TXT--AveragePosition
Caption: nodes in NW1000 and NW5000 can be found in the Additional Files 3 and **4**  Additional file 4Node ranking for NW5000. S4_NW5000_node_ranking.txt contains the complete node ranking for NW5000  Click here for file
Genes (369): AATF ABCG2 AGTR1 AHR AKT1 AKT2 ALX1 APEX1 ARNT ARNT2 ARRB1 ATF6 ATF7IP ATM AURKA BACH1 BACH2 BAK1 BARD1 BCL2 BCL3 BCL6 BCOR BECN1 BLM BPTF BRCA1 BRCA2 BRD7 BRIP1 CALR CASP3 CAV1 CAVIN1 CBX5 CCND1 CD24 CD34 CD44 CDC42 CDK2 CDK4 CDK7 CDX2 CEBPA CEBPB CEBPD CEBPE CEBPG CFLAR CHD8 CIRSR CLDN1 CPT1C CREB1 CREM CRX CSF1 CSK CSTA CUX1 CXCL12 CXCR4 DAXX DBP DDIT3 DDR1 DDX54 DMRT3 DNMT1 DPH1 E2F1 E2F2 E2F3 E2F4 E2F5 EBF3 EDF1 EDN1 EGFR EGR1 EGR2 EGR3 EGR4 ELF1 ELF2 ELF4 ELK1 ELK3 ELK4 EP300 EPHA2 ERBB2 ERBB3 ERBB4 ERCC3 ERCC6 ERG ESR1 ETS1 ETS2 ETV4 ETV6 ETV7 FBXW7 FLI1 FLNA FN1 FOS FOSB FOSL1 FOSL2 FOXA1 FOXA2 FOXJ2 FOXP1 FOXP3 GABPA GALT GATA1 GATA2 GATA3 GATA4 GATA6 GFI1 GFI1B GLI1 GLI2 GLI3 GRN GSK3B HAND1 HAND2 HCFC1 HDAC1 HDAC2 HDAC3 HDAC4 HDAC5 HDAC9 HIC1 HIF1A HIPK2 HLF HLTF HMGA1 HMGB1 HMGB2 HNF1A HNF1B HNF4A HNF4G HSF1 IGF2 IKBKG IKZF1 IL18 IL6 ILF2 ING2 ING4 ING5 IRF1 IRF2 IRF3 IRF4 IRF5 IRF6 IRF7 IRF8 JUN JUNB JUND KAT5 KAT6B KAT8 KDM5A KIT KLK10 KLK6 KMT2A LASP1 LEF1 LHX3 LIMD1 MAF MAFB MAFF MAFG MAFK MAML1 MAML2 MAML3 MAX MAZ MDM2 MECOM MECP2 MED1 MED12 MED13 MED14 MED17 MED24 MEF2A MEIS1 MEN1 MITF MLH1 MMP1 MMP2 MRTFB MSH2 MSH3 MSH6 MTDH MTF1 MUC1 MXI1 MYB MYC MYCBP MYCN MYF5 MYF6 MYOD1 MYOG NCOA3 NCOA6 NCOR2 NFE2 NFIA NFIC NFIL3 NFKB1 NFKB2 NFKBIA NFYA NFYB NFYC NPAT NPM1 NR1H2 NR1H3 NR1H4 NR1I2 NR1I3 NR3C1 NR5A2 NR6A1 NRIP1 NUP62 PA2G4 PAX2 PAX3 PAX4 PAX5 PAX6 PAX8 PBX1 PBX2 PBX3 PDX1 PIAS4 PML PPARA PPARD PPARG PTEN PTK2 PTPA RAF1 RARA RARB RARG RAX RB1 RBFOX2 RBPJ REST RFX1 RFX2 RFX3 RFX4 RFX5 RING1 RNF14 RNF20 RNF25 RNF4 RNF6 ROCK1 RORA RUNX1 RUNX2 RUNX3 RXRA RXRB SIRT1 SMAD3 SMAD4 SMAD7 SMARCB1 SNW1 SOX9 SP1 SP2 SP3 SP4 SPDEF SPEN SPI1 SPIB SRA1 SRF SRY STAT1 STAT2 STAT3 STAT4 STAT6 STK36 SUFU SUMO1 TAF1 TAF10 TAF12 TAF4 TAF5 TAF6 TAF7 TAL1 TAL2 TBL1X TBP TBX5 TCF12 TCF4 TCF7 TERT TFAP4 TFCP2 TFDP1 TFE3 TFEB TFEC TGFB1 TGIF1 TLX2 TP53 TRAF6 TRIM21 TRRAP UBE2I UBE2N UIMC1 USF1 USF2 VDR VEGFA VSX2 WT1 XPA YAF2 YAP1 ZBTB6 ZEB1 ZIC2 ZMIZ2

Column: 1752-0509-5-183-S3.TXT--AveragePosition
Caption: for all nodes in NW1000 and NW5000 can be found in the Additional Files **3**  Additional file 3Node ranking for NW1000. S3_NW1000_node_ranking.txt contains the complete node ranking for NW1000  Click here for file
Genes (364): AATF ABCG2 AGTR1 AHR AKT1 AKT2 ALX1 APEX1 ARNT ARNT2 ARRB1 ATF6 ATF7IP ATM AURKA BACH1 BACH2 BAK1 BARD1 BCL2 BCL3 BCL6 BCOR BECN1 BLM BPTF BRCA1 BRCA2 BRD7 BRIP1 CALR CASP3 CAV1 CAVIN1 CBX5 CCND1 CD24 CD34 CD44 CDC42 CDK2 CDK4 CDK7 CDX2 CEBPA CEBPB CEBPD CEBPE CEBPG CFLAR CHD8 CIRSR CLDN1 CPT1C CREB1 CREM CRX CSF1 CSK CSTA CUX1 CXCL12 CXCR4 DAXX DBP DDIT3 DDR1 DDX54 DMRT3 DNMT1 DPH1 E2F1 E2F2 E2F3 E2F4 E2F5 EBF3 EDF1 EDN1 EGFR EGR1 EGR2 EGR3 EGR4 ELF1 ELF2 ELF4 ELK1 ELK3 ELK4 EP300 EPHA2 ERBB2 ERBB3 ERBB4 ERCC3 ERCC6 ERG ESR1 ETS1 ETS2 ETV4 ETV6 ETV7 FBXW7 FLI1 FLNA FN1 FOS FOSB FOSL1 FOSL2 FOXA1 FOXA2 FOXJ2 FOXP1 FOXP3 GABPA GALT GATA1 GATA2 GATA3 GATA4 GFI1 GFI1B GLI1 GLI2 GLI3 GRN GSK3B HAND1 HAND2 HCFC1 HDAC1 HDAC2 HDAC3 HDAC4 HDAC5 HDAC9 HIC1 HIF1A HIPK2 HLF HLTF HMGA1 HMGB1 HMGB2 HNF1A HNF1B HNF4A HNF4G HSF1 IGF2 IKBKG IKZF1 IL18 IL6 ILF2 ING2 ING4 ING5 IRF1 IRF2 IRF3 IRF4 IRF5 IRF6 IRF7 IRF8 JUN JUNB JUND KAT5 KAT6B KAT8 KDM5A KIT KLK10 KLK6 KMT2A LASP1 LEF1 LIMD1 MAF MAFB MAFF MAFG MAFK MAML1 MAML2 MAML3 MAX MAZ MDM2 MECOM MECP2 MED1 MED12 MED13 MED14 MED17 MED24 MEF2A MEIS1 MEN1 MITF MLH1 MMP1 MMP2 MRTFB MSH2 MSH3 MSH6 MTDH MUC1 MXI1 MYB MYC MYCBP MYCN MYF5 MYF6 MYOD1 MYOG NCOA3 NCOA6 NCOR2 NFE2 NFIA NFIC NFKB1 NFKB2 NFKBIA NFYA NFYB NFYC NPAT NPM1 NR1H2 NR1H3 NR1H4 NR1I2 NR1I3 NR3C1 NR5A2 NR6A1 NRIP1 NUP62 PA2G4 PAX2 PAX3 PAX4 PAX5 PAX6 PAX8 PBX1 PBX2 PBX3 PDX1 PIAS4 PML PPARA PPARD PPARG PTEN PTK2 PTPA RAF1 RARA RARB RARG RAX RB1 RBFOX2 RBPJ REST RFX1 RFX2 RFX3 RFX4 RFX5 RING1 RNF14 RNF20 RNF25 RNF4 RNF6 ROCK1 RORA RUNX1 RUNX2 RUNX3 RXRA RXRB SIRT1 SMAD3 SMAD4 SMAD7 SMARCB1 SNW1 SOX9 SP1 SP2 SP3 SP4 SPDEF SPEN SPI1 SPIB SRA1 SRF SRY STAT1 STAT2 STAT3 STAT4 STAT6 STK36 SUFU SUMO1 TAF1 TAF10 TAF12 TAF4 TAF5 TAF6 TAF7 TAL1 TAL2 TBL1X TBP TBX5 TCF12 TCF4 TCF7 TERT TFAP4 TFCP2 TFDP1 TFE3 TFEB TFEC TGFB1 TGIF1 TLX2 TP53 TRAF6 TRIM21 TRRAP UBE2I UBE2N UIMC1 USF1 USF2 VDR VEGFA VSX2 WT1 XPA YAF2 YAP1 ZEB1 ZIC2 ZMIZ2
